Paper: PMC5993484
Gene lists read by software from the paper's tables and supplementary files (Rummagene). Names were converted to human gene symbols, whatever the organism studied; row order is not kept.

Column: koni-07-07-1445453.nxml--Unnamed_0
Caption: a significantly elevated mutation frequency was observed in MSI compared to non-MSI colorectal cancers (**Table 2**)  Comparison of mutation frequencies between MSI and non-MSI colorectal cancersB2MHLA-AHLA-BHLA-CTAP1TAP2NLRC5
Genes (7): B2M, HLA-A, HLA-B, HLA-C, NLRC5, TAP1, TAP2
